Source: Rummagene, which extracts columns of genes from supplementary tables. Genes are given as human symbols even where the study used another organism, and not in the table's order.

Genes (20): SLAMF1, CIITA, INHA, ZAP70, XCL2, HLA-DMA, COL5A1, CD40LG, PCK1, CXCL13, LOX, ANGPTL4, SERPINE1, AKAP12, ERRFI1, HLA-DOB, CD1C, TLR10, CD1E, MT2A
Column: 12672_2025_Article_3319.nxml-Table_3-Genes

Paper: PMC12321723
